Paper: PMC10088180
Source: Rummagene, which extracts columns of genes from supplementary tables. Genes are given as human symbols even where the study used another organism, and not in the table's order.

Column: 13195_2023_1216_MOESM1_ESM.xlsx-S5-Unnamed_5; 13195_2023_1216_MOESM1_ESM.xlsx-S15-Unnamed_5
Caption: with the Illumina HumanMethylation EPIC beadchip, which includes more than 850,000 CpGs. Supplementary Table **1**  Additional file 1: Supplementary Table 1. Quality control (QC) information on pre-processing of DNA methylation samples and probes. Supplementary Table 2. Estimates of inflation and bias in the analysis CpG to CSF biomarker associations in Alzheimer's disease (AD) and cognitively normal (CN) samples. The bacon approach (PMID: 28129774) was implemented using the R package bacon. Conventional approach for inflation estimate is based on the method described in Devlin and Roeder (PMID: 11315092). Supplementary Table 3. Summary of number of significant CpGs and DMRs associated with CSF AD biomarkers. Supplementary Table 4. Significant CpGs associated with CSF total tau in cognitive normal (CN) and Alzheimer's disease (AD) subjects. Highlighted in red are significant DNAm to CSF biomarker associations with P-value < 10-5or FDR < 0.05, or disease by DNAm interaction with P-value < 0.05. Also highlighted in red are gene promoter regions mapped with significant CpGs. The significant DNAm were compared to analysis results of brain samples in Zhang et al. (2020) (PMID: 33257653) and Shireby et al. (2022) (PMID: 36153390). Supplementary Table 5. Significant CpGs associated with CSF Aβ42 in cognitive normal (CN) and Alzheimer's disease (AD) subjects. Highlighted in red are significant associations with P-value < 10-5, FDR < 0.05, or disease by DNAm interaction with P-value < 0.05. Highlights in yellow indicates overlap with significant DNAm in previous literature. Also highlighted in red are gene promoter regions mapped with significant CpGs. The significant DNAm were compared to analysis results of brain samples in Zhang et al. (2020) (PMID: 33257653) and Shireby et al. (2022) (PMID: 36153390). Supplementary Table 6. Significant CpGs associated with CSF phosphorylated tau181 in cognitive normal (CN) and Alzheimer's disease (AD) subjects. Values highlighted in red are significant associations with P-value < 10-5, FDR < 0.05, or disease by DNAm interaction with P-value < 0.05. Also highlighted in red are genes with significant CpGs in the promoter regions. Highlights in yellow indicates overlap with significant DNAm in previous literature. The significant DNAm were compared to analysis results of brain samples in Zhang et al. (2020) (PMID: 33257653) and Shireby et al. (2022) (PMID: 36153390). Supplementary Table 7. Significant DMRs at 5% Sidak adjusted P-value (z_sidak_p) associated with CSF Aβ42 in cognitively normal (CN) subjects and Alzheimer's disease (AD) subjects. For each DMR, annotations include location of the DMR based on hg19/GRCh37 genomic annotation (chr, start, end), nearby genes based on GREAT (GREAT_annotation), and Illumina gene annotations (UCSC_RefGene_Name), location with respect to CpG islands (Relation_to_Island), and overlap with enhancers described in Nasser et al. (2021) study (PMID: 33828297). Direction indicates positiv [...]
Genes (60): ADAMTS17 ADO ANKRD34A ARG2 ARHGAP24 ARL8A C11orf24 C19orf67 CASZ1 CDO1 CFAP65 CGAS COBL COL4A2 CPD CPNE8 DIP2C DPY19L1 ERO1B FAM234B FCGBP FSIP1 FXYD7 FZD8 GALNT9 GMPR GNG7 GRHL1 H3C6 HLA-DOB KANSL1 LONRF1 MATK MBTPS1 MCOLN2 MXI1 NIBAN1 NTF3 PLA2G15 PPIC RAB32 RBFA SFXN1 SLC35F3 SNTG2 SORCS2 SRBD1 STK17B SYT17 TBX10 TFAP2B TMCO6 TRAPPC12 TTPA USP29 VWA3B WDFY1 ZFP3 ZNF524 ZNF606

Column: 13195_2023_1216_MOESM1_ESM.xlsx-S7-Unnamed_9
Genes (96): ABCA7 ACY3 ADAMTS16 ADGRA3 AIG1 AKAP12 ANXA2R ATP5F1E B3GALNT1 CBLN1 CCNA1 CDH2 CELSR3 CHRND CHST13 COLEC11 CPNE8 CSGALNACT1 DECR2 DLC1 DNAH14 DYSF ELK3 EPB41L3 EVC2 FBN2 FBXO17 GATA4 GET1 GNMT GOLGA7B GOPC GPX7 GRIA1 H3C6 HIF1A HMSD HOXA2 INAVA KLHDC8B LAX1 LRRC14B LRRC34 LRRC4C LRRN1 MED11 MGAT4D MME MXRA8 MYO10 NDRG4 NGFR NKX6-2 NR2F1 NXPH2 NXPH3 PARD3 PCDH7 PCLAF PLXDC2 PPIC PTH1R PTPRM PXN RAB11FIP3 RAB32 RARRES1 RGS11 RIPOR2 RNF111 RPLP1 RPRM RUNX1 SALL1 SEMA3C SIRAL2 SLC17A9 SLC35D2 SLITRK5 SNTG2 SPRED2 SYT9 TAGLN3 TDRD1 TEF TGFBI THRB TRIM15 TRIM58 TRIM68 TYMP UBE2T UNC45A UTRN VWC2 ZNF695

Column: 13195_2023_1216_MOESM1_ESM.xlsx-S8-Unnamed_9
Genes (25): ALLC BOLL CARHSP1 CD151 CRISP2 DNAH14 FANCD2OS FBP1 GALNT7 GOLT1A GPHA2 GSTM5 HOXA5 HSD11B1 IBA57 NEIL1 NLGN2 NUDT12 PWWP2B TNFRSF11A TNNT1 TRIL TTC24 UNC45A ZFPM1

Column: 13195_2023_1216_MOESM1_ESM.xlsx-S9-Unnamed_9
Genes (23): BOLL CACNA2D4 CAT CCDC125 CRISP2 DDX60 EBF3 FBP1 GALNT7 GPHA2 GSTM5 MPIG6B NLGN2 PCSK9 PFKFB3 PWWP2B SLC23A1 SPOP TNFRSF11A TNNI3 TNNT1 TTC24 UNC45A

Column: 13195_2023_1216_MOESM1_ESM.xlsx-S11-Unnamed_4
Genes (15): ARIH2 CAT CD151 CELSR3 COL8A1 CRISP2 DND1 GSTM5 HAGH IBA57 LSM7 PRKN SIX2 TESPA1 TNNT1
